Paper: PMC6499400
Gene lists read by software from the paper's tables and supplementary files (Rummagene). Names were converted to human gene symbols, whatever the organism studied; row order is not kept.

Column: mmc2.xlsx-List_29-Unnamed_1
Caption: total of 156 candidate X-ORF-interacting proteins were represented by at least 2 unique peptides (**Table S4**)  Table S4. Summary of BioID Results, Related to Figure 6List of proteins identified in each experimental run and of the 29 high-confidence hits
Genes (29): ATP5F1C BTF3 CAND1 CCAR2 CPSF6 CSE1L EIF3I GTF2I HNRNPK HUWE1 IPO7 LRPPRC MCM5 NACA NASP NOP2 NPM1 NUCLEOLIN NUDT21 PRPF4 PSMC5 PSMD3 PSME3 PUF60 RBM39 RPL24 TCOF1 TRIM28 XPO1
